Paper: PMC3923222
Source: Rummagene, which extracts columns of genes from supplementary tables. Genes are given as human symbols even where the study used another organism, and not in the table's order.

Column: mmc2.xlsx-Signal_Int-Table_S3_Summary_of_signal_intensities_estimated_by_manual_assessment_through_visual_inspection_or_by_raw_fluorescence_intensity_values_AU; mmc3.xlsx-Selection-Table_S4_Summary_describing_selection_and_exclusion_criteria_for_each_marker
Caption: and markers selected as well as statistical consideration are summarized in Supplemental Information and **Tables S3**  Table S3. Signal Intensities Estimated by Manual Assessment through Visual Inspection or by Raw Fluorescence Intensity Values
Genes (40): ALCAM ANPEP BSG CD109 CD151 CD164 CD200 CD24 CD36 CD44 CD46 CD47 CD55 CD58 CD59 CD63 CD81 CD9 CD99 DPP4 F3 FAS ICAM1 ITGA1 ITGA5 ITGB1 ITGB3 MCAM MME MUC1 NCAM1 NGFR NT5E PLAUR SDC1 SEMA7A TFRC THBD THY1 VCAM1
